Paper: PMC6948325
Source: Rummagene, which extracts columns of genes from supplementary tables. Genes are given as human symbols even where the study used another organism, and not in the table's order.

Column: 8616373.f8.xlsx-Sheet1-Upregulated_genes_between_LADA_group_and_Control_group_identified_in_Table_1
Caption: Table S8: subgroup analysis of the upregulated DEGs between LADA and healthy patients based on insulin treatment or not  Click here for additional data file
Genes (188): NMNAT3, RGMB, TSPO2, SLC5A5, PF4V1, SH3RF3, PADI6, NKX3-1, SLC9A5, BCAM, CPT1C, TMEM38A, KCNK17, MAPK12, TRNP1, GYPA, TMC5, PNMA3, ENHO, PRSS41, MARCO, EMP1, PLEK2, DPCD, DACT1, KNDC1, FKBP1B, CDH4, NT5DC2, PPBP, C16orf95, ANKRD9, IGF2BP2, SAMD14, SPATA6L, HSD11B1, HEPACAM2, CAPN11, CCL23, OLFM1, FAM221B, TJP3, SELENBP1, TUBB2A, NPC1L1, SPR, GPR146, LY6G6F, ACHE, AQP10, SPDYC, TRIM58, GSTM3, THEM5, PID1, AHSP, BLVRB, TSPAN4, ICAM4, PLAAT1, MMP8, CDS1, DNLZ, TSHZ2, TMOD1, PF4, SMIM1, SLC6A3, FZD6, ZNF385C, TMEM63C, SHROOM1, EGFL7, FHIT, ADISSP, PTPRN, RGPD2, HMBS, ASGR1, RNASE3, CAMP, KANK2, PI16, NR2F6, TUBB6, MFSD2B, CLDN5, PCSK1N, SMIM11, CHPT1, ZP3, C9orf78, HKDC1, L1TD1, FAM167B, MUC8, CLDN7, CXCL8, ARG2, CMTM5, EDA, OSBP2, MB21D2, KLHL30, EMID1, DPM2, MYL4, ANXA8, KEL, NKPD1, PVALB, NRP1, GFUS, A1BG, TCEA3, KRT73, PGF, KLKB1, SLC14A1, RPP25, ACP5, CACNA1I, DIPK1B, SORCS3, HBA1, HES6, BBOF1, ODAD4, CTSE, RETN, LDHC, FAXDC2, RAP1GAP, EEF1AKMT3, SLC38A5, CAVIN3, PTCRA, GLRX5, CCNE1, ST6GALNAC4, SUPT3H, KLF1, OLR1, RNASE1, GMPR, KCNH3, SLC22A13, SLC4A11, SEMA3G, KRT1, ACVRL1, XK, ERFE, ALAS2, IFI27, IL23A, SLC4A1, KRT18, SMOX, KANK1, DES, HBQ1, SLC28A3, TSPAN7, ARC, SMIM5, UPK3A, CPNE7, ACKR1, KLHDC8A, ADAMTS2, MIMS2, TREML1, SLC25A39, RHD, CCL2, TPPP3, PCDH12, SGIP1, CA1, EPB42, RUNDC3A, KLC3, YBX3, TMEM232, APOE, HBD, LGALS3

Column: 8616373.f5.xlsx-Sheet1-Gene_symbol
Caption: Table S5: DEGs between TID and healthy patients  Click here for additional data file
Genes (889): MGLL, NR3C1, HNRNPA2B1, SRSF4, IGF2BP1, ATP2A3, IFIT2, ALKBH2, VCPKMT, F11R, RGCC, VTI1A, UQCC2, FGD3, ROR1, TRPT1, XPO1, PPP1R2, PPP1R12C, ZFAND6, SMIM3, PPIL3, RNF181, ZNF426, EIF4E2, MS4A1, TMEFF2, NSMCE2, DCAF8, RC3H1, FAM174A, ERP27, PRPF38A, USP34, BHMT2, HMGCS2, KLHL6, CYB5D1, GINS2, FAM221B, PDLIM2, PHLDA1, MATR3, TMEM185B, CARD6, CTSS, MAD2L1, HNF4A, POLR3H, GGCX, KLF2, VPS29, KCNJ15, P2RX7, ZBTB20, GIMAP7, TMEM150C, PRMT6, ERC1, ALKBH6, PTPMT1, ZXDC, DMXL1, GALNT10, PSMB4, RALGPS2, DCAF5, ANXA2R, CHTF18, NAMPT, MED28, APIP, RSKR, ETV3, PHF13, SPNS3, ZNF81, NT5E, NANS, C1orf56, CEPT1, C1orf198, SPINT1, IL6R, MPZL3, IDI2, SLC12A9, ALG14, TIMM21, MMP8, CLMN, COPS4, GGT1, HGS, PLPP6, FAM120B, IL21R, HEATR5A, MED31, SPINK7, CWC25, ADARB1, SLC25A36, NAP1L5, ZNF460, ELMOD2, TMEM154, TSSK2, SLF2, KISS1R, NUP58, ZNF316, SIPA1L3, MRGPRF, ZNF683, DGAT2, CCDC71L, PURG, STK35, S1PR5, CMPK1, U2AF1, CHST9, RAB6B, GGT7, TMEM270, TMEM242, CDH19, RIMS2, CIRBP, MTURN, C10orf88, GLIS1, SYTL3, ALG2, TEX9, STK40, TMED5, ZNF691, BTLA, SETD4, ZNF226, JAML, ZNF180, PPP4R2, PTPN22, INF2, ZNF610, KIF1C, SP110, USP35, TRIM62, WNT4, TMEM37, MTMR14, RIF1, MZB1, SOX6, GGACT, ZSCAN30, THRB, TSPAN33, RBM8A, PTGES3L, BCL2L12, CASR, PPP1R35, CHAF1A, FAM114A1, OSM, IGK, PTAFR, FBXO38, GOSR2, WDR11, RNF149, AKIRIN2, SAMD9, CCNY, HS1BP3, SH3BGRL2, MYO3A, POU2AF3, PSMA3, CDK14, RHBDL3, KBTBD8, ASPRV1, MOB3A, CLCN5, CC2D1B, SUN3, LRRC3, COX6A1, C19orf12, IFNGR1, LRG1, PROK2, PCGF5, KIRREL2, PHF5A, ATP5F1E, PRSS23, ZNF862, AP1AR, HR, ZCCHC10, C2orf68, SHKBP1, ZNF268, TRA2A, BICDL1, TLE3, SYNGAP1, COP1, KIF23, KCTD5, LRP10, RNF40, DAAM1, PGAP1, FNBP1, ELOVL7, MSL3, WDR5, STON2, GINS4, LCN10, HMGB4, WDR89, USP45, TMEM216, MUSK, SYNCRIP, CREB5, C19orf33, PHAX, MACROH2A1, NOP58, MAGT1, JMJD4, ARF1, DDX49, LPCAT4, CELF4, EGR1, LGR6, MRPS18C, PHF23, CCDC102B, VMA21, ABTB3, AASDH, CEP19, DOCK9, ACAA2, CFAP300, MACO1, SLC35C1, ZNF493, TMEM165, BROX, ITGA11, PLEKHG4, POLK, STK32C, APBB1IP, ABHD17B, SRSF1, SLC30A7, MTNAP1, ESAM, TMEM204, SNX22, SEMA4A, RASSF10, FDX2, ZNF615, ST6GALNAC1, OPRK1, SFT2D3, METTL9, ARL10, SYTL1, TARDBP, CR1, MICAL3, MEF2A, ZNF703, NAAA, WASHC1, THRAP3, INPP5F, COG1, RBPMS2, PAX1, OFD1, NABP1, WDR55, ANKRD18B, OGA, CUL1, FUS, TACC1, SERTAD1, SPX, SLC25A33, RSBN1L, ZNF561, LONRF1, CGN, RORC, KY, MVK, DEF8, GUCY1A1, PRAG1, RAPGEF6, FEM1A, RUFY3, TSPAN18, PPFIA2, COL25A1, PLEKHH2, NUF2, TRAF6, ACER2, PARVG, ZNF346, ADGRD1, TMEM43, OLIG1, PLIN4, TBX3, PSMB7, KLF3, ECRG4, CALCOCO2, PRKCB, GARNL3, ITCH, RAB32, RAP1GDS1, MAGI2, DERL3, RNF34, IFT172, SNRPA1, KLHL36, TAS2R14, MBLAC2, PAXX, MOB3C, PTPN9, MTRFR, UQCR11, LRPPRC, RAVER2, PRCP, FAM76A, BNC2, RGL4, PROSER2, LRRC58, ELAPOR1, TMEM87A, SLC24A4, ITPKB, FAM24A, ATXN7, DHRS9, KAT6A, IFT81, TLR6, STEEP1, ZFP90, FUBP3, ZNF71, SLC20A1, PSAT1, ZNF770, RASSF6, PCDHB7, CCM2, TCERG1, ENDOV, TNFRSF10C, ALPK2, ABTB1, TSC22D1, RASL11B, LEO1, CCDC163, TMEM41A, SPTBN1, DAP3, AMMECR1L, RNPC3, EIF1, MEX3D, IRAG1, SLC30A2, TAGAP, HS6ST3, RBFOX1, FKBP3, NBN, ZNF628, MBNL2, GRK4, ACTRT3, CEP85L, BRWD3, PPP2R5E, USP24, TAF15, MOB2, HAPSTR1, DNLZ, PIF1, TARS1, METRN, CSDE1, PEBP4, TLR4, RPL14, ERICH4, CMTM5, HEPN1, TMEM40, CNTD1, LFNG, PRXL2C, PABIR1, CLEC12A, POLR1D, NOBOX, MRPL52, SFXN2, STK17B, CCNE1, RAB27B, PARP10, CBFA2T2, GSK3B, HK2, RBM15B, RHOH, TRIO, CEP78, EIF3B, SEC14L3, CCDC196, REL, ZNF25, TET2, HS3ST3B1, CRACR2B, INTS2, SLC38A1, RAB35, PLIN5, SORBS1, DGCR2, TMEM88, FAM124A, HECA, TMEM184A, LEMD1, NFAM1, SPPL2A, HOXA7, MBD6, TMED10, VAPB, FDFT1, KRTCAP3, KIAA1755, MAFB, FBXO6, DYM, TMEM102, ZCCHC17, TBXAS1, FAM43A, CRIM1, PAPOLG, UBTF, C5orf15, ZNF701, GPR146, SLC25A45, NRXN3, ERICH6, ZNF830, TULP4, STEAP4, PPP1R3B, TNFRSF10D, ZNF670, LY6G6F, B3GNT5, FCRL1, LSM8, NRBF2, UTP4, ATOH8, OSTM1, PROK1, TMCC3, GIMAP6, PMEPA1, PTPRS, AKAP10, NFYA, DHFR2, ABCA5, CBLN2, TET1, CHD1L, AIF1L, CNTNAP3, SYNJ1, QSOX2, GRIPAP1, GTF2A2, NUDT16, WDR36, KBTBD7, GPATCH2, KIAA1143, TMF1, PIK3C2A, SCRN3, WNK1, ZNF598, ZNF320, MRS2, DST, GPATCH4, NEK5, CHST6, YPEL1, CDPF1, MYLK, DLG1, KLHL14, LMO4, MRPL27, AP4E1, ZC3H13, ACRBP, ZNF274, KRTAP3-1, RNF103-CHMP3, INHBA, PALM2AKAP2, MON1B, EVX1, TRABD2A, SLC17A9, CAPN1, EPC2, TRIM41, POC1B-GALNT4, CD274, PRDM15, LYSMD3, QKI, AKAP5, MLX, EPHA8, GPAT3, GEMIN5, TGDS, CNOT2, TXNDC16, IL7R, RPS10-NUDT3, CNTN2, CSTL1, CFAP119, RHEB, ANKRD9, MCM6, YARS1, RSL24D1, RSPH14, ASB3, SASH1, CCDC17, MRPL38, ELAVL4, APOL4, TRIB1, TXNDC11, LPP, UBE3D, NDUFV1, KDM2B, ACTR3C, NRP2, MMGT1, SCFD1, UXS1, ZNF225, CDCA7L, DNAJB11, SNX14, CDC42SE1, SNU13, TEX38, SLC16A10, AKAP19, ZFYVE16, SPIDR, LTBP2, ASXL1, PCSK7, FAM171A2, RADIL, DNAL1, UBE2F, LTBP4, RNF145, FRMPD3, SH3BP5L, SCAF4, TOM1L2, EMSY, FKBP11, ADH4, CWC22, TMEM25, EGLN1, RNF24, CUL4A, TPH1, LNX2, C8orf34, EIF2AK3, SAMD13, NANOS1, TENT2, OTULIN, ACTR2, CNKSR3, ARMH1, TMEM217, ZNF880, PDLIM5, ZFAND2B, KCTD20, VPS37D, SEMA4B, FGFBP2, SLC2A12, NF2, DHRS7, ITPR3, PTPN21, ZNF253, RAD23B, SPRYD3, IHH, MXD1, C12orf76, SOCS3, ZNF283, HPS1, MT-ND4, BRWD1, SEC16B, CNOT6L, CR1L, POLB, RCCD1, ZDBF2, SH2D3C, ZCCHC3, GFI1B, MCEMP1, MPV17L2, FBXO32, SEC61A1, CLN8, ANGPTL4, U2SURP, FSIP2, ANK3, SLC22A8, IFT54, PRR5-ARHGAP8, ALG9, ARID3A, SHANK3, PRKAG2, MYNN, THAP9, LRRN1, SPDYE2B, CISH, RPL22L1, AMN1, PTPRD, POFUT3, MEAK7, MYT1L, DIDO1, SLC25A25, EMC3, SCYL3, CSNK1A1, RABGAP1L, SYT11, LSG1, HSF5, DYNC1H1, ZNF704, VPS13C, USP8, PDK4, IGFL1, PTGS1, PDE5A, SOX12, TMEM238, ZNF350, CDH6, NATD1, SLC35H1, DNAJC1, FRMD3, COPZ2, GNB4, G3BP1, ST3GAL1, PDE7A, AFTPH, ATXN7L1, TANK, TRMT6, FBXL19, INAFM2, RPS27L, OPALIN, TBC1D10A, AADACL2, TOM1L1, NANOS3, TOX3, PATE2, CHST11, CEMP1, CLNS1A, VPS18, PDGFC, CNTNAP3B, SETD9, INO80C, XG, OLFM2, POLR1B, VTI1B, TENT5A, ANKRD13B, PELI1, SRGAP1, ERN2, TJP2, NMD3, CMTM2, FAAP100, DRC8, KIF3B, RNASET2, WDFY2, ZNF837, SORCS2, UFL1, SLC11A2, SNIP1, NT5C3A, IFNAR1, RIPOR1, ZNF496, RAB3GAP2, AMIGO1, PCMTD2, FBXO5, CKAP2, ANO6, PRPS2, SEC14L1, C2CD3, RAPH1, USP9X, MDM4, BCL2L11, STRN, CABP7, SSPN, PGAP6, KCNC1, MRPS6, SPATA13, BOD1L1, SPOCD1, NDUFAF5, PTGDR, ZNF91, ZNF527, VPS13A, CCDC97, BMPR2, TEKT1, HBP1, WNT9A, GGTA1, RBM5, APMAP, TBC1D10C, LUC7L2, PSPC1, THSD7B, VMP1, ZNF607, C19orf18, CDH24, SLC6A4, BTF3, MLXIP, DOCK8, ZBTB9, PGBD4, SLC35F1, PSG5, SLC44A5, FYRD1, PLEKHA7, GLRX3, REPS1, ITFG1, FAM184B, CCNB1, TENT5C, EWSR1, ST8SIA4, TCF7L2, LAMTOR3, METTL23, PARD6B, RNF135, ESPN, SIAH1, MRFAP1, AKTIP, TCEA2, TINCR, SPMIP5, TUBB1, CPNE5, TSLIG3C, NCK1, TMEM175, DUOXA2, TTC21A, RAB12, FBXO7, TMC6, KMT2E, FOXP4, KDM3A, FBXO15, MIEF2, UBR1, RANBP2, ASH1L, FIGN, AHCTF1, FHDC1, HINT3, SWSAP1, LRRC4, FAM241A, ZNF10, SDR42E1, ANO9, FBXO27

Column: 8616373.f9.xlsx-Sheet1-Down-regulated_genes_between_LADA_group_and_Control_group_identified_in_Table_1
Caption: Table S9: subgroup analysis of the downregulated DEGs between LADA and healthy patients based on insulin treatment or not  Click here for additional data file
Genes (67): HOMER1, CCND1, HLA-DQA1, TCF4, PRF1, NTRK1, EIF1AY, UBR1, ITPR2, DICER1, IRF6, PCDH1, CHD7, AFAP1, SPTY2D1, EPB41L4A, ZNF501, BOD1L1, LY75, UTRN, LIAT1, LIMS4, ZBTB16, NEO1, PTPRM, RAB38, IGF2R, CDCP1, SUSD2, PTPRK, RAPGEF2, LGALS9C, PODXL, ERAP2, TGFBR3, BNC2, USP9Y, TMEM191B, FBLN2, GAS1, AMOT, BAALC, DLG5, TENM1, VLDLR, SERPINE2, AP1S3, NINL, DDX3Y, S100B, FEZ1, AGAP1, EFNA5, HK2, DNAH10, JMJD1C, PALLD, ZFY, MYRF, DRICH1, NOMO3, PARVA, TCAF1, TIAM2, RGPD5, LOC102724594, NCAM1

Column: 8616373.f6.xlsx-Sheet1-Gene_symbol
Caption: Table S6: DEGs between T2D and healthy patients  Click here for additional data file
Genes (1188): TMTC3, MCEMP1, CDK9, NFXL1, PEAK1, ZZZ3, DOCK8, MSL1, CGGBP1, SSPN, NPL, ZNF687, RC3H1, VMA22, DEFB103A, CWC15, TATDN3, TNFRSF19, VPS35, ADAD1, ITGB4, BID, ZNF226, NCBP2AS2, FOXS1, RORC, UBALD1, HBP1, MAP2K7, DHRS9, TRERF1, TBX3, FBRSL1, VPS37D, DUS3L, PRKACB, U2AF2, PRR29, EGLN2, XPO5, ETS1, CSRNP2, CR1L, GEMIN5, KIAA1143, TLR7, POU2F2, BTBD6, FCHO2, MRPL2, GPATCH2L, INIP, STRADB, GTPBP1, GIT2, LENG8, CFDP1, SHB, GPR158, JMJD4, IYD, ZNF626, DSCAML1, PAPOLG, BLTP3A, MIB1, NBPF10, TPGS1, AP1S3, STAC2, ETNK1, CUL4A, PRELP, UBQLN1, PACS1, WDR37, RTKN, EPB41, TLR9, ADARB2, ABHD14B, RTL5, CLEC3A, RHOF, UBE2W, CYBRD1, ATXN7L3, MPZL3, ATG2B, BBX, C14orf119, DPP8, NOSTRIN, MTLN, PLEKHA3, FBXO22, COTL1, CLN6, ARHGAP36, TP73, AP3M1, FAR1, CFAP221, TCAIM, AHCTF1, CREBRF, UBA2, TNFSF13B, RPRD1A, SSBP3, ARID1B, RBBP6, ACAA2, MAP3K1, SNAPC3, ITPKB, TRMT44, DENND10, PIERCE2, WNK1, GARNL3, DUSP16, ZIC2, CELF4, SLC39A13, ANAPC4, HDIP1, ARIH2, LDB2, KCTD16, JARID2, RAB10, HSPB9, FAM110A, SPATA31F1, PTAR1, MCRIP1, EHMT1, LYSMD2, VCF1, XRN2, TAS2R5, NPM1, KIF2B, TMC8, PKHD1L1, TOMM22, TMEM256, IQCN, NAA30, MLKL, NONO, UBR4, CLOCK, RNF135, YIF1B, RNF26, SELENOK, BRD4, SPTBN1, B2M, YJEFN3, FZD3, CHURC1, ADAMTS8, DDX5, TBC1D21, ZNF398, ENTR1, DENND6A, DCAF16, ALKBH5, PIK3CG, EVX1, TMEM132E, LAMP2, EMSY, CMTM2, ZNF70, PIGS, CFL1, ZNF385A, NIPAL4, STK17B, THAP9, RELL1, CDH19, SUDS3, DYNC1LI2, CCDC134, BDP1, YBX3, POU2AF3, PDXP, IKZF1, GPR34, PROSER3, SON, BTBD10, PAFAH1B2, RARS2, GLIPR1L1, NBEAL1, HTR2A, KIF3B, GNPDA2, CNST, VPS50, KMT5B, EXOC6B, PAQR7, WASL, TPTEP2-CSNK1E, NLRC3, GNG8, ABHD18, POC5, SBK1, AMN1, MRPL39, PPP6C, SUMF2, MYBBP1A, ZDHHC5, RGS18, DGKQ, NSUN6, SDAD1, TUBGCP4, LSM8, CC2D2A, UBE2D3, ST6GALNAC4, MMP24OS, ALG5, EXOC6, RABEP1, NPW, VIRMA, ZNF598, CCDC78, NRROS, CRBN, TMEM154, SNX16, MAPRE3, IL1RAPL1, NRBF2, THAP4, KDM4B, LRG1, ABHD12, GRK3, DAP3, CCDC146, TBC1D10A, NECAP2, ECHDC1, ZNF559, SCAF4, MTF1, HES4, FKBP11, TES, PDLIM2, NAALADL1, RFC3, DENND6B, BCL11A, MEI1, MPND, MEDAG, CDH8, DCAF8, GNA13, ELAVL4, CDYL2, UBQLN4, TTC17, MMP8, NBPF26, HIC1, SPOP, SEC62, GPHN, YPEL3, TBC1D1, IRF2BP2, GFM2, SLC25A28, NSMF, SYNRG, FOXC2, HEATR5B, ZNF581, SIRAL1, TPD52, THNSL1, SHISAL2A, NEMP2, SSBP4, MAN2A1, RNF141, NSMCE3, MRPL41, ATP6V0E1, C8orf44-SGK3, MCPH1, GOLGA6D, ERI1, TET3, G2E3, ERICH1, DDX17, FAM193B, BIRC6, TRAF7, SNRPA1, SNX14, HNRNPD, VCPKMT, MRPS15, ERH, PLD4, TBCK, ZNF420, ZNF81, FAM131C, PHKG1, ELP3, GABRR3, MFSD8, WARS2, CENPV, WASHC1, DEFB119, CBX4, KCNAB1, RGS6, RALGPS2, FAM187A, CDC42EP3, DUSP15, ZNF440, DERL1, ACAP3, GPR161, SYT12, PPP4R3B, MROH8, MTNAP1, SKIC8, HINT3, RBMXL1, RPL37, ZNF180, CHID1, SIAH1, CD84, MTMR6, AP2A1, FKBP3, WRNIP1, PIK3C3, WSCD2, CHM, LTB4R, PLPPR5, PPP1R3B, TIMM21, UBE3C, AP1S2, PHLDB3, CHCHD5, YPEL1, NCOA7, OSGEPL1, LRRC45, MTMR10, MCL1, DPP9, DCAF13, CELF6, AGAP9, TMEM141, LYPLAL1, OPTC, GATAD2A, AP5M1, ATP5MF-PTCD1, H3C6, SLC31A1, PPIA, RAD23B, ERGIC1, PHF20L1, CNPPD1, POLDIP2, RFESD, ZNF280B, C12orf56, TUT7, CCDC110, DNAJC15, JOSD2, TPR, GATC, ZWILCH, CNOT11, RUFY3, SAMTOR, PHF8, PWWP2A, TEDC1, AKT2, RHBDD2, FLVCR1, CMPK1, SUCNR1, SCYL1, TOR1AIP2, EEFSEC, FYB2, PARP9, DCST2, SLC35F5, B3GNT5, DYNLL2, LYSMD3, MUC4, SNX13, MRPL30, PSMG3, F5, GFM1, LIX1L, GTF3C4, TMEM70, AGPAT5, SLC35F1, CD274, C19orf25, COPG2, ZNF627, MED29, ZNF146, PPWD1, ATP6V1D, NRDC, KIAA0232, SOWAHC, MLLT6, ATP5MK, ZC3H13, AP1M1, FLYWCH1, CDC42, MGME1, P2RX2, DDAH1, TCEANC2, KLF3, MRPL35, ZNF2, VIPAS39, PLA2G12B, ANAPC11, SPIDR, ARHGAP26, HORMAD1, OTUD5, SLC38A7, ABCB8, PRKAB2, UQCC3, COG3, KMT2D, VN1R3, FOXD3, SLC24A4, TRPM3, CRACR2B, SASH1, SQSTM1, YARS1, NOVA1, NAV1, CR2, DNAJC14, GPR174, ZDHHC8, LFNG, RBPJ, PPM1L, PAG1, ZCCHC10, CRACR2A, RAVER1, CCDC174, SDF4, INO80E, KIAA2013, ZNF30, TRMT1L, SETD7, FXYD5, TRDN, CIMAP1A, GSDMB, STEEP1, EIF4E3, KLHL42, PGP, PRICKLE1, FNIP2, CAND1, MESP1, NUCKS1, ZBED11, FBXL3, TLR6, FAHD2A, HEATR1, ASB1, SART1, ZUP1, SLC1A2, MBLAC2, AADACL2, HELQ, RAPH1, UFL1, STEAP4, FBXL12, LVRN, CPSF6, ANKRD54, SLC38A10, CCDC107, GRAMD1A, KLHL8, RASAL3, TSPAN2, ZBTB38, ALPK1, ADAMTS1, BCL6, HSPD1, TRAPPC11, NAA50, PRDM1, HAPLN3, IRAG1, TRAPPC1, MAP3K20, FBLL1, PRR14L, MRRF, MIX23, IL6R, ZDHHC23, ZNF254, SLC35B3, PPP2CA, CEP83, TXLNG, CNTD1, PGBD4, STK11, TXNDC15, TMEM165, SPOPL, NAA25, DPH3, KCTD6, SLC5A1, MBNL3, CGN, PATJ, DENND2D, SLC26A9, ASNS, RNF145, RBM18, DNAAF10, TLR4, GNAO1, MAPK15, CEP152, CSTL1, COXFA4L3, CERCAM, KIF1B, LRRC69, FANCM, USF3, CMTM3, ORMDL3, CDKN2B, BRMS1L, TUBE1, FGD4, TMEM245, MRPS18C, AQR, AIMP1, CYBA, ZNF879, METTL25, BEX2, GATAD2B, ARHGEF7, UBE2G1, ZMIZ2, HINT1, IWS1, KCNJ10, PTPRS, ASH1L, RNF126, SPMIP9, POLDIP3, IL31RA, MXD1, DDX6, SAMD12, UBALD2, HRCT1, CENPU, CYSLTR1, FBXO30, GPD2, C2orf68, KLHL12, ARMC12, RPAP2, KRT80, GNG2, MOB3B, SPNS1, ANKRD18B, GTF2H3, ZBTB7B, ARHGAP9, BCAR1, ZNF397, GPATCH11, ERF, NDUFB4, OST4, UBE4B, DOCK7, IFNAR1, ZNF319, MMAA, LRRC4C, ARMC1, POLR1B, BMPR1A, ZYG11B, PRPF40A, ALKBH7, COG6, S100A10, ANKRD9, GPRC5C, BICDL1, SFT2D1, ZBTB34, STXBP5, NMRAL1, ZNF596, HES7, SDHAF2, TOX2, G3BP1, PRXL2A, CD53, MBTPS2, ZNF227, TAL2, DTX3, NBDY, KLHDC9, WDR83, SIRAL2, CUL9, TRIR, CUL7, CCBE1, HAUS6, C10orf88, DNAJC19, RUNDC3B, BNIP2, POLD3, COL25A1, MSANTD4, NPC1, MAP4, PPP1R18, ALDOA, PSMA5, SNCA, BRPF3, ITPR1, CWF19L2, GPRIN3, PBRM1, CFAP263, TMEM139, HAPSTR1, SART3, MYT1L, HIPK3, VASH2, DLL1, ZCCHC9, DCAF6, IFT43, SLC40A1, PCNX1, GCNT1, UBR1, WHAMM, SYCP2, COMMD10, RSBN1L, TSPAN11, PHAX, FUS, PHRF1, HCST, ROPN1, MCTP1, CCDC126, PIM3, SLC5A10, TMEM71, MKNK1, NAMPT, APPL1, GALK1, CEP120, ZNF512, TRMT6, SLC2A4RG, PABIR1, ME3, PDK3, ZBTB4, UGP2, BTLA, ZSCAN21, CCDC61, DAB1, CTXND1, CDC37L1, ALDH16A1, GPAM, OLFM2, DYNC1I2, SNX3, ATG4C, SCYL2, PARD6B, MT-ATP6, NKD1, HVCN1, METAP2, TBC1D23, FSD1L, TMEM43, FHDC1, SELENOO, ZNF562, PIK3AP1, TAGAP, AKAP10, ZNG1F, MAP9, NYAP2, AK3, BORCS6, SLFN11, ZNF780A, IL17RB, KRT25, OSBPL5, CUL1, NACC1, ADAMTS15, UFSP1, NDUFS7, MED4, ATPSCKMT, JMJD1C, WIPF1, MED31, GEMIN6, TNFSF14, JAK3, PROK2, EXOC2, GRIN3A, TRIM7, NAPRT, PNPLA8, UBIAD1, IQCF6, ZNF471, AKR1E2, STYX, LIN7A, FLYWCH2, PLPP5, DPP7, TFG, SNIP1, ZNF229, CHTF8, HNMT, CHLSN, FSAF1, CPSF3, DOCK11, CACNB4, ATP8B2, CARD6, BCAP29, MANEA, UBFD1, SCAMP2, ZNF585A, ATE1, SH2D5, C16orf86, MIDN, GLIPR1, GPR75-ASB3, STUB1, FFAR4, SAMD9L, PTCH1, CDK12, CDCA5, ZNF383, ERVK3-1, POLK, BTF3, DCLRE1C, KCNRG, CFAP61, RBBP8NL, MIMS2, TAOK1, ZNF343, GIMAP6, ARL14EP, ERFE, AHI1, LRR1, SFMBT2, USP38, RPS14, CAMTA1, PSMG4, NUMB, PPARGC1B, MAGT1, FOXP4, MAL2, CARNMT1, PCDHB9, IFIT2, RIOK2, ZNF438, KANSL1, SCYL3, GBP4, CPLX2, ENPP5, C8orf34, TMEM259, HMX2, CREB5, SAMD13, FAM120B, IER5L, TRPM6, CDAN1, PLD5, TRAPPC6B, ARPC5L, PRELID1, PAQR8, FBXO45, ZNF865, MCMBP, RBAK, NBPF20, RNF24, NFIC, CNIH4, APH1B, TAF10, IDI1, RALGAPA2, FAM76A, MPI, ZNF670, SLC25A19, HAPLN1, TMEM168, UBA6, VKORC1L1, SLC6A18, PPP1R2, CR1, TMED2, DIPK1B, PEX2, KIAA1958, NAF1, FBXW7, THRB, TLR8, MAFB, GPR150, GAB1, ZBTB10, CYP2R1, SLC30A4, RTN4IP1, ZNF10, EBF1, CCDC82, BCR, C19orf33, CSTB, PPIL4, PPM1A, KLHL5, PHLDA1, ZKSCAN3, RPS27A, NTRK2, PPP1R9B, TNIK, SMARCAD1, RSAD2, UBE2T, LNX1, RAPGEF2, ZBP1, EXD2, PROM2, TMEM31, HR, TMED8, STIMATE-MUSTN1, PPP2R2A, ATP2B3, VTA1, SLC36A4, EGR1, TPRG1, CHCHD7, ZNF264, GABPB2, TMEM192, CHIC1, GALK2, TMEM200A, TMCC3, GUK1, FAR2, DSCAM, CCDC102B, MREG, DCAF1, ASB17, TEX9, KIF7, RBM39, SLC22A16, DHX8, SORL1, LRFN4, FANK1, HYCC1, PHF5A, LIN7B, PPIL1, DOT1L, DLGAP4, DENND4C, CRACDL, TLR10, PEDS1-UBE2V1, SLC25A36, RDH13, MTMR3, ASAP1, GNAS, HMGB4, MAPK9, CISH, ATP8B3, DNAJC4, PTBP1, COMMD2, ANTXR2, NARS1, COQ3, BCL2L11, RAB27B, TPM1, FDFT1, RSU1, TMEM60, CFL2, OGFRL1, C5orf63, ANKHD1-EIF4EBP3, NAPB, VPS37A, PDK4, C21orf91, TSPAN32, WNT16, BUD23, TOM1L1, OPA3, RABL3, TAMALIN, S100A7A, MAML2, TNFRSF10C, ZNF470, MAF1, RNF146, LMF1, GIGYF1, EP400, DHFR2, ALYREF, NR2C2, DEF6, TRIM25, TBC1D8B, PPDPF, NF2, GPR27, RAPGEF6, AP4S1, HSF5, PACSIN2, RNASEH2C, PURB, MRLN, ZNF83, SPAG9, IGIP, ENHO, MTO1, RNF115, SMIM10, UBAP1L, ENSA, OPRK1, TMEM174, MFSD12, RHOH, GSKIP, AK5, ANKFY1, VPS33A, FNDC10, SPATA18, KLHL7, CLUH, MINDY1, MYADML2, PHYKPL, LMBRD2, ATP1B4, CMBL, CEP20, GALNT1, NDC1, SCOC, TMEM260, DYNC1H1, APCDD1L, TRPM5, SLC35F6, DOK6, RANBP2, FAM174A, SCML1, PRXL2B, CIMIP2C, RSPRY1, FOXN2, DGAT2, ST8SIA4, OXR1, PANX1, LYPD4, CLIP4, ZNF708, DYNLRB2, ASB8, TRIM8, HPDL, MS4A1, MLX, INSC, ZNF700, SHPRH, SLC12A6, SLC2A5, CEP104, TFEC, SMIM24, RSPH4A, ORAI2, TTC39C, TAF8, AURKAIP1, HSPA9, AP4B1, LARP4, UBE3A, NSMCE2, GET4, CCDC90B, SLC25A25, FOXK1, SREK1IP1, U2SURP, KCNK4, ROCK1, MKKS, DDX56, LENG1, NADSYN1, CEP19, MS4A4A, MTRF1, HNRNPM, MYNN, KLF6, MTRF1L, NDUFC2-KCTD14, BACE2, KIF5B, TAFA1, GALNT7, DHX40, SAE1, ANKRD13C, MAPK1, CYP2U1, LNPK, FBXO44, TRA2A, PPP1R35, AMMECR1L, ARRDC1, TEX13A, GREM2, PTCD3, C16orf82, CORO1C, RNASEL, RGMB, TMED4, LRP2, NFAT5, ZMYM6, ZNF219, BAHCC1, PIGM, ATG9B, NCKAP5L, FGF12

Column: 8616373.f1.xlsx-Sheet1-gene_id
Caption: Table S1: DEGs between LADA and healthy patients  Click here for additional data file
Genes (265): IGF2BP2, PNMA3, SMIM11, ITPR2, CXCL8, SEMA3G, PI16, ACKR1, SLC22A13, FAM221B, CAMP, KLKB1, RAB38, DDX3Y, DPY19L2, EPB42, SAMD14, KNDC1, KANK2, GRIN3B, KLHL30, KCNH3, ICAM4, RAPGEF2, DRICH1, CCL2, ST6GALNAC4, SUPT3H, LIMS4, BNC2, OLFM1, CMTM5, KANK1, CTSE, S100B, HLA-DQA1, PF4V1, TUBB2A, BTBD17, ODAD4, RGMB, PTPRN, TCF4, XK, HES6, CCND1, SERPINE2, HSD11B1, TIAM2, HBQ1, RGPD5, FEZ1, TCAF1, AP1S3, MUC8, ASGR1, TENM1, NT5DC2, CDH4, SGIP1, IL23A, KRT1, RPP25, SHROOM1, GPR146, UTRN, KRT18, TMC5, ZNF385C, SPTY2D1, CPNE7, PGF, DPM2, PLEK2, TMEM63C, MMP8, SLC5A5, UPK3A, NKX3-1, TMEM191B, EPB41L4A, TUBB6, GLRX5, PF4, SLC25A39, DNAH10, KRT73, PCDH12, ZFY, SPR, HK2, LINGO2, L1TD1, FZD6, CLDN7, RNASE3, IGF2R, GMPR, PCSK1N, NKPD1, ERFE, CCL23, HOMER1, LY6G6F, SLC28A3, TSPO2, OLR1, CACNA1I, MYRF, ADAMTS2, PODXL, EFNA5, DNLZ, OR7D2, PARVA, GSTM1, TMEM232, AGAP1, LY75, ADISSP, TMOD1, SNTG2, BAALC, TJP3, ACP5, PADI6, USP9Y, VLDLR, LOC102724594, TRIM58, NMNAT3, NRP1, NR2F6, BOD1L1, THEM5, RETN, TSHZ2, MAPK12, SLC9A5, TMEM38A, KEL, ANKRD9, YBX3, RNASE1, PPBP, SORCS3, BBOF1, ACVRL1, DIPK1B, ZBTB16, CAVIN3, KCNK17, EMID1, CPT1C, GSTM3, ALAS2, NTRK1, NPC1L1, HBD, MB21D2, ANXA8, SLC4A11, PID1, C9orf78, DPCD, FHIT, KLC3, AQP10, MARCO, EIF1AY, COL12A1, SPDYC, BCAM, TSPAN7, KLF1, EGFL7, FBLN2, AFAP1, FAXDC2, LDHC, CDS1, PRF1, A1BG, NOMO3, GYPA, NINL, C16orf95, SLC38A5, ZNF501, RAP1GAP, PTPRM, ARG2, DLG5, CDCP1, EMP1, CPLX2, DICER1, TSPAN4, CCNE1, CAPN11, ARC, TRNP1, UBR1, CA1, AHSP, FAM167B, SLC4A1, MFSD2B, PALLD, GFUS, SMIM1, RUNDC3A, FKBP1B, TCEA3, LGALS9C, LGALS3, IFI27, SH3RF3, IRF6, RGPD2, LIAT1, TGFBR3, APOE, HEPACAM2, SMOX, GAS1, CLDN5, MIMS2, AMOT, ERAP2, SLC14A1, NEO1, PTCRA, RHD, NCAM1, CHPT1, HMBS, PRSS41, PCDH1, TREML1, PTPRK, SELENBP1, HBA1, SPATA6L, KLHDC8A, TEAD3, PVALB, EDA, ENHO, MYL4, BLVRB, EEF1AKMT3, HKDC1, SMIM5, CHD7, ZP3, PLAAT1, SUSD2, DACT1, OSBP2, JMJD1C, ACHE, TPPP3, SLC6A3, DES
